Paper: PMC5481412
Source: Rummagene, which extracts columns of genes from supplementary tables. Genes are given as human symbols even where the study used another organism, and not in the table's order.

Column: 41598_2017_3731_MOESM4_ESM.xls-Predicted_target_annotations-Symbol
Caption: Using TargetScan (Release 7.1)**3**  Supplementary Table S3
Genes (565): ABCB6, ABLIM1, ACE2, ACIN1, ACSL3, ACTB, ACTR1B, ADAM19, AGPAT3, AKR1B10, ALDH9A1, ALG3, ALX4, ANAPC1, ANAPC11, ANKRD52, AP1AR, AP3M1, APBA3, APEX1, ARHGAP23, ARIH1, ARL8B, ARLN, ARPP19, ARRDC4, ASNS, ATAT1, ATM, ATP1A2, ATP1B3, ATP2A2, ATP2B1, ATP5F1A, ATP5MC3, ATP5MG, ATP6AP1, ATP6V1C1, ATPAF1, ATXN2L, B3GLCT, B3GNT2, BAZ1B, BAZ2A, BCL10, BCL2, BECN1, BGN, BMPR2, BMS1, BPGM, BTBD3, C11orf52, C18orf54, C21orf91, CACNG8, CACUL1, CAMK2D, CAMKK2, CAMTA1, CAPNS1, CASP3, CASZ1, CBFA2T2, CBX3, CCDC171, CCDC59, CCDC92, CCL2, CCL5, CCL7, CCNG1, CCNYL1, CCSAP, CD14, CD209, CD4, CD47, CD93, CD99L2, CDC50A, CDC73, CDK6, CDKN1A, CDO1, CENPH, CEP104, CEP70, CFLAR, CHAF1A, CHD3, CIB2, CIRBP, CISD1, CLCN5, CLDN11, CLDN3, CLPTM1, CNOT6L, COL4A1, COPS7B, COX5A, CPEB3, CPLANE2, CREBBP, CTC1, CTCFL, CTDSPL, CTDSPL2, CUL1, CUL2, CUL5, CXCL13, CXCL16, CYB5R3, CYP2C18, CYP4F2, CYRIA, DAZAP2, DCAF10, DCAF6, DCBLD1, DDAH1, DDX21, DEAF1, DEGS1, DENND2C, DGCR2, DIO1, DNAJB4, DNAJC5, DNASE2B, DNMT1, DOLK, DPM1, DPY19L4, DYNLRB2, DYSF, EDEM1, EDN1, EEA1, EEF1A1, EEF1D, EGR2, EIF1AY, EIF5, EIF5A, EPDR1, EVI2A, EWSR1, FABP5, FAM221A, FARSB, FASN, FBXL15, FDX1, FEM1B, FGFR3, FLRT2, FLT1, FNDC3B, FOLH1, FOXN2, FOXP1, FRZB, FSCN1, FUT3, FXN, FZD5, FZD7, FZD8, GALNT11, GATM, GDE1, GFM1, GFOD1, GKAP1, GLCCI1, GMDS, GNA11, GNA13, GNG5, GOLGA3, GOLGA4, GOPC, GOSR1, GPAM, GPNMB, GPR37L1, GRAMD1C, GRB2, GREM2, GRHL1, GTF2H1, GTF3C1, GTPBP1, GXYLT1, H2AC11, H2AC12, H2AZ2, H3C1, H4C1, H4C11, H4C12, H4C13, H4C14, H4C15, H4C16, H4C2, H4C3, H4C4, H4C5, H4C8, H4C9, HABP2, HACD3, HDIP1, HECA, HIGD1A, HIPK3, HMGB1, HMGB3, HMGN1, HMGN5, HNRNPH2, HNRNPL, HOPX, HOXA1, HOXA10, HOXA3, HSD11B1, HSPA14, HSPA4L, HSPB2, HSPE1, HYCC2, HYLS1, IARS1, ID1, IFT70A, IGF1R, IGF2BP3, IL6, IMPDH1, INO80, INPP4B, INSIG1, INTS5, ISG20, ITM2B, JPH1, KANK1, KATNBL1, KBTBD8, KCND3, KCNE4, KCNJ11, KCTD10, KCTD6, KDELR2, KHSRP, KIF14, KIF1C, KLF3, KLHL15, KLHL24, KPNA2, LDHB, LGALS3BP, LIN28B, LIX1L, LMNB2, LPGAT1, LRRC41, LRRC8B, LSM5, MACROH2A1, MAFB, MAFG, MAGI2, MAP2, MAP4, MAP7D1, MAP9, MAPK1IP1L, MAPK6, MBIP, MED12, MEF2C, MGA, MGRN1, MID1, MITD1, MKLN1, MMP10, MMP13, MORF4L2, MRPL22, MRPL57, MRPS33, MRTFB, MT-CO2, MT-CYB, MTCL2, MTO1, MTOR, MYBL1, MYCBP, N4BP2, NAE1, NANS, NAP1L1, NDE1, NDUFA2, NDUFA9, NDUFC2, NEDD4, NFIA, NFYB, NID2, NIP7, NKIRAS1, NKX3-1, NLRP3, NMT1, NOP2, NPC1L1, NPR3, NSF, NTAN1, NTAQ1, NUDCD2, NUDT1, NUP210, NXNL2, ODC1, OR13D1, OR14J1, ORC2, ORC5, ORMDL1, OXA1L, OXCT1, PAFAH1B1, PAMR1, PANK3, PAPPA, PAPSS1, PARP1, PATZ1, PCBP1, PCBP2, PCDHB16, PCSK9, PDE12, PDK1, PERP, PFN2, PHC3, PHF10, PHLDB2, PIK3CB, PIKFYVE, PIMREG, PIP5K1A, PLCXD2, PLEKHF2, PLK1, PNRC1, POU3F1, POU3F2, PPIA, PPID, PPM1H, PPP4R3B, PRDX1, PRELID3B, PRRC2C, PSMA2, PSMA5, PSMC3IP, PSMD1, PSMG2, PTBP1, PTP4A1, PTPN11, PTPN9, PTPRZ1, PURB, QKI, QSER1, RAB15, RAB2A, RAB33B, RAB5C, RAC1, RAD51C, RAMP1, RANBP1, RANGAP1, RAP2C, RARS1, RASA3, RB1, RBM15B, RBM39, RBPJ, RCBTB1, RCN2, REEP3, RFC1, RGS9BP, RHEBL1, RHPN2, RIMS1, RIOK2, RIOX1, RLIM, RMND5A, RNF144B, RNF8, RNFT1, ROCK1, RPA4, RPL10, RPL10A, RPL12, RPL14, RPL15, RPL19, RPL21, RPL26, RPL31, RPL36A, RPL39L, RPL5, RPL7, RPL7A, RPL7L1, RPLP1, RPS15, RPS15A, RPS2, RPS27, RPS8, RRM2, RSRC1, RUFY2, S100A10, SAP30L, SAT1, SCN3A, SELENOP, SEMA3C, SEPSECS, SERBP1, SERPINA12, SESN2, SESN3, SET, SF3B3, SF3B4, SGMS2, SGPP1, SGSM1, SGTB, SHISAL2B, SIAE, SIGLEC6, SIK2, SLAMF1, SLC16A6, SLC17A8, SLC25A45, SLC2A12, SLC30A1, SLC39A6, SLC44A1, SLC7A11, SLC7A8, SLITRK5, SMAD7, SMARCA5, SMC3, SMCHD1, SMG1, SMO, SNRNP27, SNX4, SNX9, SORBS2, SOX12, SPC25, SPRR2B, SPRR2E, SQOR, SRD5A3, SREK1IP1, SRSF2, SSB, STK25, STOM, SUDS3, TAF13, TAGLN2, TAPBP, TBC1D16, TCP1, TERF2IP, TEX264, TFPI, THAP5, THBS1, TM9SF3, TMED4, TMEFF2, TMEM132E, TMEM135, TMEM165, TMEM41B, TMTC1, TNRC6B, TOPAZ1, TPT1, TRIB2, TRMT61A, TSC22D1, TSPAN14, TTK, TUBGCP4, TULP4, TYMS, UBA2, UBB, UBE2E3, UBN2, UBQLN1, UBXN2B, UHMK1, UNC50, USP1, UTP4, VCP, VLDLR, VPS45, WDR4, WDR6, WTIP, XIAP, XK, XRCC5, XRCC6, YBX3, YTHDC1, YWHAE, YY1, ZBTB16, ZBTB34, ZC3H14, ZDHHC18, ZNF217, ZNF322, ZNF511, ZNF852, ZNRF2

Column: 41598_2017_3731_MOESM3_ESM.xls-TargetScanv7_1-Ortholog_of_target_gene
Caption: found 60 genes are predicted to be a target of miR-100-5p miRNA (Supplementary Table **S2**)  Supplementary Table S2
Genes (59): AGO2, AP1AR, BAZ2A, BMPR2, CDC50A, CDYL2, CEP85, CLDN11, CTDSPL, CYP26B1, DENND2B, DESI2, EPDR1, ETV3, FGFR3, FKBP5, FZD5, FZD8, GMPS, GRHL1, HES7, HOXA1, HS3ST2, HS3ST3B1, ICMT, IGF1R, INSM1, KBTBD8, KDM6B, LRRC8B, MBNL1, MTMR3, MTOR, NIPBL, NR6A1, NTRK3, NXF1, PI15, PPP1CB, PPP3CA, RASGRP3, RAVER2, RMND5A, RRAGD, SATB1, SLC44A1, SMARCA5, SMARCD1, ST6GALNAC4, TAOK1, THAP2, TMEM135, TRIB1, TRIB2, TRIM71, TTC39A, ZBTB7A, ZNRF2, ZZEF1

Column: 41598_2017_3731_MOESM3_ESM.xls-DIANA_Tarbase_v7_0-Unnamed_1
Caption: found 60 genes are predicted to be a target of miR-100-5p miRNA (Supplementary Table **S2**)  Supplementary Table S2
Genes (573): ABCB6, ABLIM1, ACE2, ACIN1, ACSL3, ACTB, ACTR1B, ADAM19, AGPAT3, AKR1B10, ALDH9A1, ALG3, ALX4, ANAPC1, ANAPC11, ANKRD52, AP1AR, AP3M1, APBA3, APEX1, ARHGAP23, ARIH1, ARL8B, ARLN, ARPP19, ARRDC4, ASNS, ATAT1, ATM, ATP1A2, ATP1B3, ATP2A2, ATP2B1, ATP5F1A, ATP5MC3, ATP5MG, ATP6AP1, ATP6V1C1, ATPAF1, ATXN2L, B3GLCT, B3GNT2, BAZ1B, BAZ2A, BCL10, BCL2, BECN1, BGN, BMPR2, BMS1, BPGM, BTBD3, C11orf52, C18orf54, C21orf91, CACNG8, CACUL1, CAMK2D, CAMKK2, CAMTA1, CAPNS1, CASP3, CASZ1, CBFA2T2, CBX3, CCDC171, CCDC59, CCDC92, CCL2, CCL5, CCL7, CCNG1, CCNYL1, CCSAP, CCZ1, CCZ1B, CD14, CD209, CD4, CD47, CD93, CD99L2, CDC50A, CDC73, CDK6, CDKN1A, CDO1, CENPH, CEP104, CEP70, CFLAR, CHAF1A, CHD3, CIB2, CIRBP, CISD1, CLCN5, CLDN11, CLDN3, CLPTM1, CNOT6L, COL4A1, COPS7B, COX5A, CPEB3, CPLANE2, CREBBP, CTC1, CTCFL, CTDSPL, CTDSPL2, CUL1, CUL2, CUL5, CXCL13, CXCL16, CYB5R3, CYP2C18, CYP4F2, CYRIA, DAZAP2, DCAF10, DCAF6, DCBLD1, DDAH1, DDX21, DEAF1, DEGS1, DENND2C, DGCR2, DIO1, DNAJB4, DNAJC5, DNASE2B, DNMT1, DOLK, DPM1, DPY19L4, DYNLRB2, DYSF, EDEM1, EDN1, EEA1, EEF1A1, EEF1D, EGR2, EIF1AY, EIF5, EIF5A, EPDR1, EVI2A, EWSR1, FABP5, FAM221A, FARSB, FASN, FBXL15, FDX1, FEM1B, FGFR3, FLRT2, FLT1, FNDC3B, FOLH1, FOXN2, FOXP1, FRZB, FSCN1, FUT3, FXN, FZD5, FZD7, FZD8, GALNT11, GATM, GDE1, GFM1, GFOD1, GKAP1, GLCCI1, GMDS, GNA11, GNA13, GNG5, GOLGA3, GOLGA4, GOPC, GOSR1, GPAM, GPNMB, GPR37L1, GRAMD1C, GRB2, GREM2, GRHL1, GTF2H1, GTF3C1, GTPBP1, GXYLT1, H2AC11, H2AC12, H2AC18, H2AC19, H2AZ2, H3-3A, H3-3B, H3C1, H4C1, H4C11, H4C12, H4C13, H4C14, H4C15, H4C16, H4C2, H4C3, H4C4, H4C5, H4C8, H4C9, HABP2, HACD3, HDIP1, HECA, HIGD1A, HIPK3, HMGB1, HMGB3, HMGN1, HMGN5, HNRNPH2, HNRNPL, HOPX, HOXA1, HOXA10, HOXA3, HSD11B1, HSPA14, HSPA4L, HSPB2, HSPE1, HYCC2, HYLS1, IARS1, ID1, IFT70A, IGF1R, IGF2BP3, IL6, IMPDH1, INO80, INPP4B, INSIG1, INTS5, ISG20, ITM2B, JPH1, KANK1, KATNBL1, KBTBD8, KCND3, KCNE4, KCNJ11, KCTD10, KCTD6, KDELR2, KHSRP, KIF14, KIF1C, KLF3, KLHL15, KLHL24, KPNA2, LDHB, LGALS3BP, LIN28B, LIX1L, LMNB2, LPGAT1, LRRC41, LRRC8B, LSM5, MACROH2A1, MAFB, MAFG, MAGI2, MAP2, MAP4, MAP7D1, MAP9, MAPK1IP1L, MAPK6, MBIP, MED12, MEF2C, MGA, MGRN1, MID1, MITD1, MKLN1, MMP10, MMP13, MORF4L2, MRPL22, MRPL57, MRPS33, MRTFB, MT-CO2, MT-CYB, MTCL2, MTO1, MTOR, MYBL1, MYCBP, N4BP2, NAE1, NANS, NAP1L1, NDE1, NDUFA2, NDUFA9, NDUFC2, NEDD4, NFIA, NFYB, NID2, NIP7, NKIRAS1, NKX3-1, NLRP3, NMT1, NOP2, NPC1L1, NPR3, NSF, NTAN1, NTAQ1, NUDCD2, NUDT1, NUP210, NXNL2, ODC1, OR13D1, OR14J1, ORC2, ORC5, ORMDL1, OXA1L, OXCT1, PAFAH1B1, PAMR1, PANK3, PAPPA, PAPSS1, PARP1, PATZ1, PCBP1, PCBP2, PCDHB16, PCSK9, PDE12, PDK1, PERP, PFN2, PHC3, PHF10, PHLDB2, PIK3CB, PIKFYVE, PIMREG, PIP5K1A, PLCXD2, PLEKHF2, PLK1, PLPPR4, PNRC1, POU3F1, POU3F2, PPIA, PPID, PPM1H, PPP4R3B, PRDX1, PRELID3B, PRRC2C, PSMA2, PSMA5, PSMC3IP, PSMD1, PSMG2, PTBP1, PTP4A1, PTPN11, PTPN9, PTPRZ1, PURB, QKI, QSER1, RAB15, RAB2A, RAB33B, RAB5C, RAC1, RAD51C, RAMP1, RANBP1, RANGAP1, RAP2C, RARS1, RASA3, RB1, RBM15B, RBM39, RBPJ, RCBTB1, RCN2, REEP3, RFC1, RGS9BP, RHEBL1, RHPN2, RIMS1, RIOK2, RIOX1, RLIM, RMND5A, RNF144B, RNF8, RNFT1, ROCK1, RPA4, RPL10, RPL10A, RPL12, RPL14, RPL15, RPL19, RPL21, RPL26, RPL31, RPL36A, RPL39L, RPL5, RPL7, RPL7A, RPL7L1, RPLP1, RPS15, RPS15A, RPS2, RPS27, RPS8, RRM2, RSRC1, RUFY2, S100A10, SAP30L, SAT1, SCN3A, SELENOP, SEMA3C, SEPSECS, SERBP1, SERF1A, SERF1B, SERPINA12, SESN2, SESN3, SET, SF3B3, SF3B4, SGMS2, SGPP1, SGSM1, SGTB, SHISAL2B, SIAE, SIGLEC6, SIK2, SLAMF1, SLC16A6, SLC17A8, SLC25A45, SLC2A12, SLC30A1, SLC39A6, SLC44A1, SLC7A11, SLC7A8, SLITRK5, SMAD7, SMARCA5, SMC3, SMCHD1, SMG1, SMO, SNRNP27, SNX4, SNX9, SORBS2, SOX12, SPC25, SPRR2B, SPRR2E, SQOR, SRD5A3, SREK1IP1, SRSF2, SSB, STK25, STOM, SUDS3, TAF13, TAGLN2, TAPBP, TBC1D16, TCP1, TERF2IP, TEX264, TFPI, THAP5, THBS1, TM9SF3, TMED4, TMEFF2, TMEM132E, TMEM135, TMEM165, TMEM41B, TMTC1, TNRC6B, TOPAZ1, TPT1, TRIB2, TRMT61A, TSC22D1, TSPAN14, TTK, TUBGCP4, TULP4, TYMS, UBA2, UBB, UBE2E3, UBN2, UBQLN1, UBXN2B, UHMK1, UNC50, USP1, UTP4, VCP, VLDLR, VPS45, WDR4, WDR6, WTIP, XIAP, XRCC5, XRCC6, YBX3, YTHDC1, YWHAE, YY1, ZBTB16, ZBTB34, ZC3H14, ZDHHC18, ZNF217, ZNF322, ZNF511, ZNF852, ZNRF2

Column: 41598_2017_3731_MOESM3_ESM.xls-miRDB-Unnamed_2
Caption: found 60 genes are predicted to be a target of miR-100-5p miRNA (Supplementary Table **S2**)  Supplementary Table S2
Genes (27): AGO2, AP1AR, BAZ2A, CTDSPL, EPDR1, ETFDH, FGFR3, FZD5, FZD8, HS3ST2, HS3ST3B1, KBTBD8, MBNL1, MTMR3, MTOR, NOX4, NR6A1, PCSK9, PPP3CA, PTGR3, RAVER2, SMARCA5, TAOK1, TRIB2, TTC39A, ZNF845, ZZEF1
